Paper: PMC6436215 (part 1 of 8)
Gene lists read by software from the paper's tables and supplementary files (Rummagene). Names were converted to human gene symbols, whatever the organism studied; row order is not kept.

Column: 13073_2019_626_MOESM7_ESM.xlsx-DataS7-Driver
Caption: We downloaded gene expression data (median z-scores) for 9**7**  Cancer driver and drug module associations (OR > 2, p value < 0.001), based on patients “expressing/not-expressing” a module and “having/not-having” a driver mutation in the TCGA cohort. (XLSX 56 kb)
Genes (59): AKT1, APC, BAP1, BCL2, BRAF, BRCA1, CCND1, CCND2, CCND3, CCNE1, CD274, CDH1, CDK4, CDK6, CDKN2A, CDKN2B, CDKN2C, CHEK2, CTNNB1, EGFR, ERBB2, ESR1, EZH2, FANCA, FBXW7, FGFR1, FGFR3, GNAQ, GNAS, HRAS, IDH1, JUN, KDM6A, KIT, KRAS, MDM2, MDM4, MET, MTOR, MYC, MYCN, NF1, NPM1, NRAS, PIK3CA, PIK3R1, PRDM1, PTEN, RB1, REL, SETD2, SF3B1, SMAD4, SMARCB1, SOX2, TERT, TNFAIP3, TP53, VHL

Column: 13073_2019_626_MOESM8_ESM.xlsx-1st_PCM-Drug_target
Caption: of orthogonal analyses related to drug biology. For more information, please see Additional file **8**  We have chosen 21 features from network-based measures and other functional data: (i) General features (columns 2–9). They illustrate basic and general features derived from the omics panel. We provide, for instance, the number of genes in each module, the average correlation among module genes and a measure of how “unique” are those genes with respect to other modules. Besides, we annotate drug classes and the AUROC predictions in both the GDSC and CTRP panels. (ii) Network features (columns 10–12). These include distances between module genes and drug targets, “connectivity” within module genes (i.e., distance between them), and proximity to genes from other modules. (iii) Biological features (columns 12–21). A series of biological features related to drug biology. We give most of them as simple proportions of genes/proteins. Among others, we provide the cellular compartmentalization of the genes, transcription factor specificity and the proportion of disease-related and “druggable” genes inside the module. Annotated drug targets are listed as well. (XLSX 156 kb)
Genes (66): AR, ATM, ATP2A1, AURKB, BRAF, BRD4, BTK, CAMK2B, CDC37, CDK1, CDK7, CDK9, CRBN, CSF1R, DDR1, DHX9, EDNRA, EGFR, EGLN1, EPHB4, ERBB2, FLT3, FNTA, HDAC1, HIF1A, IGF1R, IKBKB, JAK2, JAK3, KIF11, KIT, L3MBTL3, MAP3K7, MAPK8, MDM4, MET, MTOR, NAE1, NAMPT, NTRK1, PDPK1, PIK3CA, PIK3CB, PIK3CD, PIK3CG, PIKFYVE, PLK3, POLB, PPM1D, PRKAA1, PRKCB, PRKDC, RIPK1, RPS6KA1, RRM1, SGK2, SIRT1, SYK, TEK, TGFBR1, TNFRSF10A, TOP1, TOP2A, TTK, TUBB, TYMS

Column: 13073_2019_626_MOESM8_ESM.xlsx-1st_NCM-Drug_target
Genes (59): AR, ATM, ATP2A1, AURKB, BRAF, BRD4, BTK, CDC37, CDK7, CDK9, DDR1, DHX9, DOT1L, EDNRA, EGFR, EGLN1, EPHB4, ERBB2, FLT3, FNTA, HDAC1, HIF1A, IKBKB, JAK2, JAK3, KIF11, KIT, L3MBTL3, LCK, MAP3K7, MAPK8, MDM4, MET, MTOR, NAMPT, PDPK1, PIK3CA, PIK3CB, PIK3CG, PIKFYVE, PLK3, POLB, PPM1D, PRKAA1, PRKCA, PRKCB, PRKDC, RAF1, RIPK1, RRM1, SIRT1, SYK, TGFBR1, TOP1, TOP2A, TTK, TUBB, TYMS, XIAP

Column: 13073_2019_626_MOESM8_ESM.xlsx-2nd_PCM-Drug_target
Genes (26): ATP2A1, BRAF, CDC37, CDK7, CDK9, EGFR, ERBB2, FLT3, HDAC1, HIF1A, JAK3, MDM4, MTOR, NAMPT, PDPK1, PIK3CB, PIKFYVE, PLK3, PRKDC, RIPK1, SGK2, TNFRSF10A, TOP1, TOP2A, TTK, TYMS

Column: 13073_2019_626_MOESM8_ESM.xlsx-2nd_NCM-Drug_target
Genes (24): AURKB, BRAF, BTK, CDK7, EDNRA, EGFR, EGLN1, ERBB2, FNTA, HDAC1, JAK3, KIF11, L3MBTL3, MAP3K7, MAPK8, NAMPT, PDPK1, PIK3CA, PIK3CB, PIK3CG, PIKFYVE, PRKCB, TGFBR1, TOP1

Column: 13073_2019_626_MOESM2_ESM.xlsx-PCM-AP2S1
Caption: After removing frequently correlated genes from the list of drug-gene correlations, we kept 18**2**  Collection of drug modules in GMT format. The first column indicates the name of the drug while the second column indicates whether the module is a secondary module (“second_module”) or not (“na”). From the third column onwards, there are the genes composing the module (gene names). (XLSX 219 kb)
Genes (151): A2M, ABCA1, ABCA12, ABCB1, ABCB4, ABCC1, ABCC3, ABCC4, ABCC6, ABCC8, ABCE1, ABCG1, ABI1, ABI2, ABL1, ABL2, ABLIM3, ABRAXAS1, ABT1, ACAA1, ACACB, ACADM, ACADSB, ACKR3, ACKR4, ACLY, ACO2, ACOT8, ACP3, ACSBG1, ACSL5, ACSS2, ACTB, ACTC1, ACTG1, ACTG2, ACTL6A, ACTL6B, ACTN1, ACTN2, ACTN4, ACTR10, ACTR1A, ACTR5, ACVR1, ACVR1B, ACVR1C, ACVR2B, ADAM17, ADAM8, ADAMTS1, ADAMTS12, ADAMTS2, ADAMTS3, ADAMTS4, ADAMTS5, ADAMTS9, ADAR, ADARB1, ADCY1, ADCY2, ADCY7, ADCY8, ADCY9, ADH7, ADHFE1, ADORA1, ADORA2B, ADRA1D, ADRB2, AEBP2, AFDN, AGO2, AGO3, AGO4, AGPAT2, AGPS, AHCY, AHCYL1, AIP, AK1, AK2, AK4, AKR1B10, AKR1C2, AKR1D1, ALCAM, ALDH6A1, ALDH8A1, ALMS1, ALOX5, AMOTL2, AMPH, ANAPC10, ANAPC16, ANK2, ANK3, ANOS1, ANP32A, AP1M1, AP1M2, AP1S1, AP1S3, AR, ARAP1, ARHGAP19, ARHGAP32, ARHGDIA, ARHGEF17, ARHGEF28, ARHGEF4, ARHGEF6, ARID1B, ARID4B, ARPC1B, ARPC5, ARSL, ARTN, ASB1, ASB6, ATF1, ATF4, ATP13A5, ATP2A3, ATP5F1A, ATP5F1D, B4GALNT1, BAZ2A, BBS10, BDNF, BID, BIRC2, BMS1, BTK, BUB3, CACNA1A, CACNG2, CARS1, CASP8, CBL, CCL11, CD14, CDC27, CDK19, CDK9, CHD4, CHTOP, COL17A1, COL6A1, CSNK2A1, EGR1

Column: 13073_2019_626_MOESM2_ESM.xlsx-PCM-ATG7
Genes (159): ABCB4, ABCC8, ABCC9, ABCG5, ABL1, ABL2, ABLIM3, ABR, ABRAXAS1, ACACB, ACADSB, ACD, ACKR3, ACO2, ACOT13, ACSBG1, ACSL3, ACSM1, ACTB, ACTL6A, ACTN1, ACTN2, ACTN4, ACTR1A, ACTR5, ACVR1B, ADAM10, ADAM17, ADAMTS1, ADAMTS2, ADAMTS3, ADCY1, ADCY2, ADCY3, ADCY5, ADH1A, ADH7, ADM, ADORA2B, ADRB2, AEN, AGMO, AGO2, AGO3, AGO4, AGPAT2, AHCY, AHR, AIP, AK3, AK4, AKAP13, AKR1C3, AKT1, AKT3, ALDH1B1, ALDH1L2, ALDH3A1, ALDH7A1, ALMS1, ALOX12, ALOX12B, AMOTL1, ANAPC10, ANAPC4, ANGPT1, ANGPTL4, ANP32A, ANPEP, ANXA1, AP1M2, AP2A2, AP2S1, APBB1IP, APH1B, AQR, AR, ARAP1, ARF6, ARHGAP1, ARHGAP26, ARHGAP29, ARHGEF15, ARHGEF16, ARHGEF2, ARID1A, ARID1B, ARID2, ARID4B, ASF1A, ATF1, ATF3, ATF4, ATP12A, ATP2A2, ATP5F1A, ATP5F1C, ATP6V0B, AWAT2, B4GALT1, B4GALT5, BACE1, BAZ2A, BBS10, BCAN, BCL2L1, BCL6, BDKRB1, BHLHE40, BIRC3, BMP2, BMS1, BNIP3L, BTK, BTLA, BTRC, CACNA1A, CAMK2A, CAPN1, CAPN14, CARM1, CARS1, CBR1, CCAR1, CCND2, CCT7, CDC23, CDC37L1, CDH11, CDS1, CEP78, CH25H, CHD4, CLDN2, CNDP2, CNOT6, COL11A1, COL13A1, COL6A6, COL8A1, COX10, CPSF3, CREBBP, CRH, CSNK2A1, CSNK2A2, CTSC, CTSV, CXCL5, CYP2S1, CYP7B1, DDX20, DRD4, ERBB2, FURIN, GAR1, GATAD2B, GLUD1, GRHL1

Column: 13073_2019_626_MOESM2_ESM.xlsx-PCM-B2M
Genes (187): ABL2, ABR, ABRAXAS1, ACAA1, ACADM, ACMSD, ACO2, ACOX1, ACP5, ACSL1, ACSL3, ACSM5, ACTA2, ACTB, ACTG1, ACTN1, ACTN2, ACTN4, ACTR1A, ACTR2, ADAM17, ADAMTS3, ADAMTS4, ADAMTS5, ADAR, ADARB1, ADCY1, ADCY2, ADK, ADM, ADORA2B, ADRB2, ADSS1, AGO2, AGO3, AGO4, AGPAT1, AGT, AGXT, AHCTF1, AHR, AK2, AKAP13, AKAP9, AKR1B10, AKT3, ALCAM, ALDH1L2, ALDH3B2, ALDOA, ALMS1, ALOX12B, ALOX5, AMD1, AMOTL1, AMPD3, ANAPC10, ANGPT1, ANK2, ANXA1, AOX1, AP1M2, AP2A2, AP3B1, AP3M1, AP4B1, AP4M1, APBB1, AQP3, AQR, ARCN1, ARG2, ARHGAP1, ARHGAP29, ARHGAP30, ARHGEF16, ARHGEF19, ARHGEF25, ARID1B, ARID4B, ARL3, ARNT, ASAH1, ASB1, ASF1A, ASNS, ASXL2, ATF4, ATP2B4, ATP5F1A, ATP5MC3, ATP6AP2, ATP6V0B, ATP6V0E1, ATP6V1B2, AURKC, B3GAT1, B3GNT2, B3GNT4, BAX, BCAS2, BDNF, BDP1, BET1, BGN, BID, BIRC2, BIRC3, BLNK, BMP2, BRF2, BST1, BTLA, BUD23, BYSL, CACNA1A, CACNA2D2, CACNB4, CALR, CAMK4, CAPN2, CARS1, CASP1, CASP6, CCAR1, CCND2, CCR7, CCT3, CCT4, CCT6A, CD19, CD44, CDC37L1, CDK19, CDK9, CEBPD, CEL, CENPC, CFLAR, CHGB, CLK1, CLP1, CLU, CNN2, CNOT10, COL11A1, COL23A1, CP, CPSF6, CR2, CRABP2, CREB1, CRNKL1, CSH1, CSNK2A1, CUL7, CXCL1, CYP3A5, DACT1, DDX31, DDX5, DGKB, DNAJC19, DNM1, DOK1, DR1, DUSP1, EDN2, EEF2, EGFR, EIF1AX, ELL, ENSA, ETF1, EXOSC9, FPR1, GET3, GLCE, GMPR2, GNB3, GPAM, GRB7, HADH, HDAC5, IRAK2, JMJD1C, PALS1

Column: 13073_2019_626_MOESM2_ESM.xlsx-PCM-CASP1
Genes (198): ABR, ACAA1, ACLY, ACO2, ACOT12, ACOT8, ACP3, ACP5, ACSBG1, ACTB, ACTG1, ADAM2, ADAMTS3, ADAMTS5, ADARB1, ADCY1, ADCY3, ADCY7, ADCY8, ADD1, ADH7, ADIPOQ, ADM, ADORA1, ADORA2B, ADRB2, AGO2, AGPAT2, AHR, AHSG, AKT3, ALAS1, ALCAM, ALDH3A1, ALDH3B2, ALDH7A1, ALDOA, ALG6, ALMS1, ALOX15, ALOX5, AMPH, ANAPC7, ANGPT1, ANK1, ANK3, ANPEP, ANXA2, ANXA6, AOX1, AP1S3, AP2A2, AP2S1, AP4M1, APBA2, APBA3, APH1B, APOE, ARF6, ARHGAP10, ARHGAP26, ARHGDIB, ARHGEF2, ARHGEF25, ARHGEF4, ARHGEF5, ARL6, ARSB, ASIC1, ASS1, ATF4, ATP1A1, ATP2B4, ATP5F1D, ATP5ME, ATP6V1H, ATR, B3GNT3, B4GALNT1, BABAM2, BBS10, BCAN, BCAR1, BCAS2, BCL6, BDNF, BID, BIRC3, BLNK, BMP7, BMS1, BOC, BRCA1, BTK, BTRC, BUD31, C3, CACNA1A, CACNA1D, CACNA2D1, CACNG3, CACNG4, CAMK4, CAP1, CAPN2, CASP1, CASP4, CASP6, CASP8, CAV1, CAV2, CAV3, CCAR1, CCND1, CCND2, CCT4, CCT6A, CCT7, CD19, CD2BP2, CD40, CD72, CD96, CDC37L1, CDH11, CDK7, CDK8, CDK9, CEBPZ, CECR2, CEP78, CERS6, CHRNA5, CHTOP, COL10A1, COL16A1, COL18A1, COL1A2, COL2A1, COL3A1, COX5A, CRH, CRMP1, CSNK1G2, CSNK2A1, CSNK2A2, CSTF3, CTNNA2, CUL3, CXCL12, CXCL2, CXCL8, CYP1A1, CYP4F3, DARS1, DDX21, DDX31, DDX5, DERL1, DHX36, DLK1, DLL1, DPYSL3, EDN2, EEF2, EFNA1, EIF3E, EIF4EBP1, EPHB1, ERBB2, ERCC8, F13A1, FARS2, FARSA, FECH, FEV, FFAR2, FMNL1, FN1, FPR2, GAPDH, GLYATL1, GNL3, GTF2E1, GTPBP4, GUCA1A, GUCY1A1, H2AC1, HAS1, HEYL, HMGCS2, HMOX2, HNRNPK, KALRN, KDM1A, KYNU, MAP3K7, MYL6

Column: 13073_2019_626_MOESM2_ESM.xlsx-PCM-CAV1
Genes (198): ACO2, ACOT12, ACOT8, ACP5, ACSL1, ACSL3, ACTN1, ACTR1A, ADCY2, ADD1, ADM, ADORA1, ADORA2B, ADRB2, AGPAT1, AGPAT2, AK2, AK3, AKAP13, AKT3, ALCAM, ALDH1A3, ALDH2, ALDH3A1, ALDH7A1, AMBP, AMHR2, AMPH, ANGPT2, ANK2, ANK3, ANP32A, ANXA1, ANXA6, AP1M2, AP2S1, AP3S1, APBB1IP, APLP2, APOD, APOE, APP, AQP1, AR, ARAP3, ARHGAP12, ARHGAP24, ARHGAP32, ARHGEF16, ARHGEF25, ARSJ, ATF2, ATG5, ATP1A1, ATP1B3, ATP2B4, ATP5F1A, AUH, AXIN2, B2M, B3GNT4, B4GALT2, B4GAT1, BBS10, BBS9, BDNF, BECN1, BEGAIN, BICD1, BIRC2, BLVRA, BMS1, BRAF, BTRC, BYSL, C1QBP, C3AR1, CACNA2D2, CADM1, CAPN1, CAPN5, CASK, CASP1, CASP8, CATSPER1, CAV1, CBL, CBX4, CCAR1, CCL11, CCND1, CCR1, CCT7, CCT8, CD151, CD19, CD22, CD40, CD72, CD80, CDA, CDC37L1, CDH1, CDH6, CDK13, CDK9, CDS1, CEP162, CEP63, CFL2, CHMP6, CHMP7, CHN1, CHPF, CHTOP, CLIP1, CLTA, CNDP2, CNOT6, COL11A1, COL23A1, COL4A1, COL5A3, COPS2, COPS3, COPS7B, COPS8, COX5A, COX5B, CPS1, CPSF6, CPSF7, CREB1, CSNK2A1, CXCL5, DCAF10, DDIT4, DDX21, DEGS2, DGCR8, DGKB, DHX15, DHX36, DIS3, DLL1, DNAJA1, DNAJC8, DNM1, DOT1L, DUSP1, DUSP4, DVL1, EDN1, EGFR, EIF2B5, EIF3A, EIF3G, EIF3H, EIF3J, EIF4A2, ENO3, ENPP1, EPN3, ERCC8, F2R, FABP4, FAF2, FAS, FGF21, FGFR1, FOXG1, GAD2, GAST, GHR, GLI1, GNMT, GOPC, GREM2, GUCA1C, GUCY1B1, H2BC1, HDAC2, HIPK1, HOXA2, HSPA2, IAPP, IMPDH2, IQGAP1, ITM2B, KCNB1, KCNJ3, KIFAP3, KPNA4, LAMB3, LDHD, NFKB2, NLRP1, NPY

Column: 13073_2019_626_MOESM2_ESM.xlsx-PCM-CMPK1
Genes (205): ACOT12, ACOT8, ACP5, ACSBG1, ACSL5, ACSS1, ACTR1A, ADCY2, ADRB2, AGK, AGO2, AGT, AGXT, AHCYL1, AHR, AKT3, ALAS1, ALDH1B1, ALDH3B2, ALOX12, AMOTL1, AMPD3, ANGPT1, ANK2, ANO7, ANXA1, AP1M2, AP2A2, AP2S1, APH1B, APOA1, APP, AQR, AR, ARAP1, ARF1, ARF4, ARFGAP1, ARFGAP3, ARG2, ARHGAP10, ARHGAP17, ARHGAP22, ARHGAP26, ARHGAP39, ARHGEF11, ARHGEF4, ASAH1, ATG7, ATP1A1, ATP1B3, ATP2A1, ATP6AP2, B3GNT2, B3GNT5, B4GALT2, B4GALT6, BACE1, BAZ2A, BBS10, BBS2, BDKRB1, BDNF, BIRC2, BIRC3, BMS1, BNIP3L, BSG, BTRC, BYSL, C1GALT1, CACNA1A, CACNA2D4, CACNG4, CADM1, CADM3, CALML5, CAMK4, CAPZA1, CASP4, CASP8, CAV1, CBL, CBLC, CBX3, CCAR1, CCAR2, CCND1, CCND2, CCT5, CD22, CD2AP, CD72, CD80, CD86, CDC20, CDC27, CDH2, CDH3, CDK9, CEBPD, CEP164, CEP78, CES2, CFLAR, CGAS, CHD4, CHPF2, CHST15, CHTOP, CLDN10, CLDN2, COL11A1, COL13A1, COL3A1, COL4A2, COL9A1, COPS3, COQ7, COX6C, CPSF3, CPT2, CREB3, CREBBP, CSNK2A2, CUL1, CUL5, CXCL8, CXXC5, CYP2C9, DARS1, DDX5, DGKZ, DIMT1, DIS3, DLL1, DMP1, DNAJC18, DNM1, DNM1L, DPYSL4, DUSP7, DUT, DVL2, E2F5, E2F7, EDN2, EDNRB, EEF1A1, EIF3D, EIF3G, EIF4B, EIF5, ELAVL1, ELP2, EPHA3, ERAP2, ERBB2, EXOSC9, F2RL2, FAS, FDX1, FGF4, FGFR1, FHL2, FMO3, GALK1, GALNT13, GAST, GBA2, GCG, GCNT1, GFRA1, GLS, GNMT, GREM2, GRIA2, GUCY1B1, H1-1, HDAC1, HLA-C, HNRNPA2B1, HS6ST2, HSP90AB1, IGF1R, IGFBP4, ITGA2, KAT6A, KAT6B, KCNN2, KIF14, KIF26A, KIRREL1, KLK2, KMT2A, KRT1, LCOR, MAGOH, MAP2K6, MCCC1, MCCC2, MPI, NFKBIE, NT5C2, P4HA3

Column: 13073_2019_626_MOESM2_ESM.xlsx-PCM-CTTN
Genes (211): ACP5, ACSL1, ACSL3, ACSS1, ACSS2, ACTN1, ADAM17, AGPAT2, AHCYL1, ALAS1, ALDH1A3, ALDH3A1, ALDH3B2, ALOX12B, ALOX15, ALS2, AMDHD2, AMOTL1, ANGPT1, ANPEP, ANXA1, ANXA2, AP1S1, APBB1IP, APOA2, APOD, APOE, APP, ARAP3, ARF4, ARF6, ARFGAP1, ARFGAP3, ARG2, ARHGAP1, ARHGAP10, ARHGAP12, ARHGAP28, ARHGAP32, ARHGAP44, ARHGEF16, ARHGEF17, ARHGEF25, ARID4B, ARNT2, ARSB, ATP13A4, ATP1A1, ATP5F1A, ATP7A, B3GAT1, B3GNT3, B3GNT7, B4GALT7, B4GAT1, BAX, BBS9, BCL2, BDH1, BDNF, BEGAIN, BIRC2, BIRC3, BRD2, BUB3, C1QBP, C3, C3AR1, CACNA1A, CADM1, CALR, CAMK2G, CAPZA1, CARM1, CASP1, CAV1, CBL, CBLC, CCKBR, CCL25, CCNC, CCNG1, CCP110, CCT7, CD44, CD72, CD80, CD86, CDC25A, CDC27, CDC42EP3, CDC73, CDCA8, CHD3, CHD9, CHPF2, CHRDL1, CKAP5, CLASP2, CLDN1, CLNS1A, CLP1, CLTA, CNTFR, COA6, COL1A2, COL3A1, COL4A6, COL5A2, COL6A3, COX6C, CP, CRB3, CREBBP, CSNK2A1, CSNK2A2, CSPG4, CTSH, CTSV, CWC22, CXCL12, CYBRD1, CYC1, CYP2C9, CYP2R1, CYP4B1, CYP7B1, DARS1, DDX21, DDX31, DDX4, DDX41, DHX15, DIMT1, DIS3, DNAJC7, DOCK2, DYNC2LI1, ECSIT, EEF2, EGFR, EGR2, EIF3L, ELL2, ELP1, ENPP1, EPHB2, EPHB4, ERCC8, ESRRA, ETF1, EYA2, F3, FBL, FBXL5, FBXW11, FGF9, FGFR3, FGFR4, FGR, FIP1L1, FOXG1, FYN, FZD6, GCK, GCNT1, GEMIN4, GHRL, GLRX, GNAL, GNMT, GRB7, GRIK1, GSK3B, GSTP1, HAS1, HGF, HNRNPK, HS3ST1, HSPA2, IFNAR1, IGF2, IL11, IL12B, IL6R, IMP3, ITGAV, ITGB2, KCNC2, KRT14, LHCGR, LIAS, LPIN3, MAD1L1, MAD2L2, MAT2B, MCCC2, MCHR1, MED1, MTA1, MYO1C, NF2, NFASC, NOL9, NOP56, NTRK1, PIAS3, PIK3R5, PLRG1, RB1CC1, RELB

Column: 13073_2019_626_MOESM2_ESM.xlsx-PCM-FTH1
Genes (218): ACSBG1, ACSL3, ACSS1, ACVR1C, AHR, AKT3, ALDH1A3, ALDH3B2, ALOX15, ALOX15B, AMOTL2, ANK2, ANKRD1, ANOS1, ANPEP, ANXA1, ANXA2, AOC1, APEH, APH1B, APOB, APOE, ARAP1, ARFGAP1, ARFGAP2, ARFGAP3, ARHGAP22, ARHGAP24, ARHGAP32, ARHGAP5, ARHGEF11, ARHGEF4, ARHGEF6, ARID1A, ARID1B, ARSB, ARSG, ARSJ, ARSL, ASAH1, ATF2, ATP1B3, ATP2A2, ATP2A3, AZIN2, B3GNT4, B4GALNT2, B4GALT2, B4GAT1, BACE1, BCAN, BDKRB1, BDNF, BHLHE40, BIRC2, C3AR1, C4BPA, CABLES1, CACNA2D2, CAMK4, CAMKMT, CAPN1, CAPN2, CAPZB, CASP1, CASP6, CAV1, CBL, CBLC, CBS, CCDC8, CCL2, CCNC, CCND2, CCT7, CCT8, CD33, CD3D, CD44, CD63, CD80, CD86, CD9, CDC37L1, CDC40, CDK6, CDK9, CDO1, CEBPB, CEBPD, CHD9, CLDN10, CLDN2, COL11A1, COL12A1, COL5A3, COL6A1, COL8A2, COP1, COQ10B, COX5A, CPOX, CPS1, CR2, CRAT, CREB1, CRH, CRK, CRKL, CSNK2A1, CSNK2A2, CTSV, CUL3, CUL4B, CXCL12, CXCL2, CXCL5, CYP4A11, DAPP1, DARS1, DDIT4, DDX31, DDX5, DECR2, DHCR24, DIMT1, DLD, DLG3, DNAJC7, DOCK2, DPYSL3, EGF, EIF3A, EIF3I, EIF3J, EIF4B, ELAVL1, ELOC, EPHB1, ERCC1, ESRRG, EXOC2, EXOSC1, EXOSC5, EXOSC9, EXT1, F8, FAU, FBXO10, FBXW11, FGF2, FGFR4, FGR, FHL2, FIP1L1, FOXA1, GART, GBP1, GCG, GHRL, GLI1, GLMN, GLS, GLUD1, GNMT, GPC1, GPC4, GRB10, GTF3C4, GUCY1A1, HAUS6, HDAC2, HES5, HEY2, HLA-C, HNRNPK, HSP90AB1, IFITM2, IHH, IL6, IMP3, ITGA10, ITGA11, ITGA3, ITGB8, JARID2, KAT2A, KAT7, KCTD1, KLK3, KRT6A, LAMB2, LBP, LFNG, LHCGR, LPGAT1, LSM1, MAGOH, MBOAT1, MCEE, MCOLN1, MED30, MMAA, NOB1, NOX3, ORC1, OSBPL1A, PDGFRA, PIK3AP1, POLR3A, POLR3B, PRPF4, RAD17, RGS18, RHOC, RIPK2, SDR16C5, SFTPA1

Column: 13073_2019_626_MOESM2_ESM.xlsx-PCM-FTL
Genes (213): ACSL1, ACSL3, ACSS1, AGPAT1, AGPAT2, ALDH7A1, ALOX15B, AMPD3, ANPEP, ANXA1, ANXA2, AOC1, AP1S1, APOC3, APOD, APP, AQP3, ARAP1, ARFGAP3, ARFGEF2, ARHGAP10, ARHGAP22, ARHGAP24, ARHGDIA, ARHGDIB, ARHGEF18, ARHGEF2, ARHGEF6, ARID1B, ARID4B, ARL13B, ARSB, ARSG, ASS1, ATIC, ATP1A1, ATP5F1C, ATP6V0A4, ATP8B1, B3GAT1, B3GNT5, B4GALT1, B4GALT6, B4GALT7, BABAM1, BACE1, BAIAP2, BDKRB1, BDNF, BET1L, BICD1, BST1, C3, CACNG2, CAPN2, CASP4, CAST, CAV1, CCAR2, CCKBR, CCL2, CCND2, CCT5, CCT7, CCT8, CD63, CD86, CD9, CDC16, CDC42, CDC5L, CDH1, CDH2, CDH6, CDK9, CEBPD, CENPE, CEP70, CH25H, CHN1, CHPF, CHPF2, CLDN16, CNN2, COL6A3, COL6A5, COL8A1, COPS3, CRHBP, CSF3R, CSNK1E, CSNK2A2, CTNNB1, CTNND1, CUL1, CXCL16, CXCL8, CYP3A5, CYP4F3, DCAF6, DCN, DCTN6, DCXR, DDX21, DDX4, DERL2, DGKD, DHX15, DIS3, DNAJC8, DOCK3, DOHH, DSC2, DUSP7, DVL2, ECI1, EDN1, EED, EEF1A1, EHHADH, EIF2B3, EIF3D, EIF3E, EIF4B, ELOA, EPHA5, ESR1, ETFDH, ETS1, EXT2, FCER2, FCF1, FCGR2B, FGB, FGF9, FGFR1OP2, FKBP4, FOSL1, FZD2, GADD45A, GART, GBA2, GEMIN7, GIT2, GLCE, GLMN, GNAI3, GNAT3, GPBAR1, GSTP1, GTF2B, GTF3C4, GTF3C5, HABP4, HAUS8, HLA-B, HNRNPA2B1, HNRNPD, HSP90AB1, IARS1, IFNAR1, IGF2R, IL12B, INPP5J, IRS2, ITGA11, ITGA3, ITGA7, ITGB2, JAG2, JARID2, JUND, KAT2A, KAT6B, KDM5B, KLK3, KRI1, KRT9, LAMA5, LRPPRC, MAML1, MAP4K4, MDC1, MDH1, MED16, MFGE8, MMAA, MMP13, MORF4L1, MRPL13, MUCL1, NDUFAF1, NFKBIA, NKX3-2, NOC3L, NPFF, ORMDL3, PDE6H, PDGFC, PLEKHA1, PLXNA4, PPBP, PRKCB, PROK2, RBMX, RGS18, RIOK1, SEC31A, SPRY1, TNFRSF10A, TNFSF11, TNIP3, TSLIG3B

Column: 13073_2019_626_MOESM2_ESM.xlsx-PCM-GSN
Genes (217): ACSL3, ACSS1, AGPAT1, AK2, ALDH1A3, ANAPC7, ANPEP, ANXA2, ANXA6, AOC1, AP1S1, APBB1, APOD, ARAP1, ARHGAP1, ARHGAP24, ARHGAP29, ARHGEF1, ARHGEF16, ARHGEF25, ARHGEF4, ARID2, ARPC1B, ARRB1, ARSB, ARSG, ASAH1, ATF2, ATP1A1, ATP1B3, ATP5F1B, ATP5MC1, ATP6V0A4, ATP6V0B, ATP6V0D2, B3GAT1, B3GNT7, B4GALT3, B4GAT1, BAD, BAX, BCL2, BDNF, BET1, BLNK, BMP7, BSG, C3AR1, CACNA1D, CALR, CAMK2A, CASP1, CASP4, CASP8, CAV1, CCAR1, CCDC28B, CCL20, CCN2, CCT6A, CCT8, CD151, CD19, CDC37L1, CDC42, CDCA8, CDH1, CDH24, CDH3, CDH6, CDK9, CENPF, CEP290, CEP43, CEP63, CERK, CETN2, CHADL, CHN1, CKAP5, CLCN7, CLDN18, COL11A1, COL12A1, COL13A1, COL9A1, CSNK2A2, CST3, CTPS1, CTSL, CTSS, CYP19A1, CYP24A1, DBH, DCN, DDO, DDX4, DDX5, DECR2, DHX58, DIMT1, DKK2, DLD, DLG3, DLX5, DNAJA1, DNM1, DNM1L, DNMT3B, DSG2, EEF1A1, EEF1D, EGFR, EIF2S3, EIF3B, EIF3J, EIF4A2, EP300, EPHB1, ERBIN, ESR2, F2RL2, FADD, FBXW11, FGB, FGF19, FGFR2, FGR, FH, FKBP1A, FKBP1B, FLT3, FLT3LG, FOXO3, FZD3, FZD6, GCG, GDF5, GLS, GLUD1, GPBAR1, GPC2, GPC6, HAUS2, HAUS6, HBEGF, HDAC1, HDAC2, HHIP, HIP1, HNRNPD, HNRNPDL, HNRNPK, HPSE2, HSPD1, IAPP, IARS1, IFITM3, IL11, IL1RN, ITGA11, ITGA9, ITGAD, ITGB8, ITPR1, JAG2, JAM2, KAT2A, KAT6B, KLK2, KRI1, MATN3, MCL1, MED16, MED17, MET, MFAP1, MMACHC, MMP13, MRPL15, MRPL34, MSI1, MTMR12, MTMR3, MYL2, MYO6, NACA, NCOA3, NOL6, NR2E1, NRAS, NTRK3, PBRM1, PCGF6, PDE6A, PDE8B, PDGFRB, PECR, PIAS3, PIK3C2B, PKD1, PREX1, PSME4, RAD51C, RASGRP3, RECQL, RGS18, RIGI, RPL34, RPTOR, SLIT2, SMARCE1, STING1, TGFB1, TNFRSF10B, TRAF2, TRPA1

Column: 13073_2019_626_MOESM2_ESM.xlsx-PCM-IL10RB
Genes (221): ACSS1, ADAMTS4, ALDH1B1, ANK2, ANXA1, ANXA6, AP1S1, APH1B, APOD, APOE, AR, ARAP1, ARAP3, ARHGAP22, ARHGDIA, ARHGDIB, ARHGEF11, ARHGEF17, ARHGEF28, ARHGEF4, ARSG, ASAH1, ATP13A4, ATP1A1, ATP6V0A4, ATP6V0D2, ATP6V1C1, ATR, AXIN2, B3GAT1, B3GAT3, B4GALT6, BACE1, BAMBI, BAX, BBS10, BBS9, BDNF, BET1L, BLNK, BLVRB, BMAL1, BMP7, BPNT1, BTRC, C5, CACNA1A, CACNA1S, CACNA2D2, CALB1, CALR, CAMK2B, CASP4, CAST, CBL, CCL2, CCND1, CCNH, CCR10, CCT3, CD44, CDC7, CDH3, CDK8, CDK9, CDKN2B, CENPI, CEP290, CEP63, CFI, CHMP7, CLDN1, CLTA, CNDP2, COL11A1, COL12A1, COL15A1, COL16A1, COL17A1, COL18A1, COL3A1, COL8A1, COPS2, CSNK2A2, CST3, CWC22, CXCL12, CYB5R4, DAPP1, DARS1, DDX21, DGKB, DGKH, DIMT1, DKK1, DLG1, DLG2, DLGAP1, DLL1, DNM1, DNMT3L, DOK2, DOT1L, DSP, DVL2, E2F2, ECHS1, EDN1, EEF2, EFNB3, EIF1, EIF2S1, EIF2S3, EIF3E, EIF3J, EIF3M, ELP1, EPB41L1, ERBB4, EXOSC1, F2R, F5, FAHD1, FGF9, FLT1, FPR1, FPR2, FYB1, FZD8, GALNS, GAST, GCG, GGPS1, GNPDA2, GOPC, GOT1, GPAT4, GPC2, GPC4, GPR119, GRIA1, GSTA2, GTF2F2, HEATR1, HMGA1, HNRNPA0, HNRNPDL, HNRNPK, HOXA2, HS6ST2, HSP90AB1, HSPG2, IARS1, IFNGR1, IKZF3, IL12B, IL1A, IL24, IL2RB, IL4R, IRF1, ITGA11, ITGA7, JAM2, KDM1A, KDM4A, KDM5B, KIF3B, KIFAP3, KLHL21, KLK2, KLK3, LAMA3, LDHD, LEF1, LRP5, MAML1, MED16, MRPL19, MRPL4, MRPS5, MTMR10, MYO1C, NDST1, NDUFS2, NOB1, NOC3L, NPHP1, NRAS, NUP188, ORMDL3, P2RY1, PCCB, PDCD11, PHB2, PIGR, PIK3R3, PIP4K2C, PLEK, PLXDC1, PNPLA4, POU5F1, PPP3CB, PRKCQ, PTHLH, RASA1, ROR1, RPL37, RRAGD, SHPRH, SIRT1, SPOCK3, SPTAN1, ST14, SUMO1, TGFB2, THY1, TNFRSF10C, TNFRSF10D, TUBA4A, UBE2V2

Column: 13073_2019_626_MOESM2_ESM.xlsx-PCM-IL17RC
Genes (219): AGPAT1, ANK2, ANXA2, AP1S1, APBB1IP, APOB, APOD, ARAP1, ARAP3, ARF6, ARHGAP29, ARHGDIA, ARHGEF11, ARHGEF16, ARHGEF6, ARNT, ARPC1B, ASXL2, ATP13A5, ATP1A1, ATP6V1C1, ATP6V1E1, ATP6V1F, B2M, B3GAT1, B4GALT6, BBS10, BBS4, BBS9, BCAN, BCAR1, BCAS2, BET1L, BIRC3, BLK, BLVRA, BST1, C3AR1, CACNA1D, CACNA2D4, CACNG4, CALB1, CALML5, CAPN1, CAPZB, CAST, CATSPER1, CAV1, CAV3, CBLB, CCL2, CCNG1, CCNH, CCR6, CD151, CD63, CDS1, CEP131, CEP192, CEP63, CEP78, CEPT1, CHTOP, CISH, CLDN9, CLP1, CLTA, COL12A1, COL13A1, COL16A1, COL1A1, COL1A2, COL4A6, COPS3, COXFA4, CR2, CRK, CRMP1, CSNK2A1, CSTB, CTNNB1, CTSL, CUL7, CXCL12, DCAF6, DCN, DDO, DDX10, DIMT1, DLGAP1, DLGAP3, DNMT3B, DPYD, DYNC1LI1, EDEM3, EFNA1, EGLN1, EIF1, EIF2S2, EIF3A, EIF3D, EIF3G, EIF3J, EIF3M, EIF4A2, EIF4B, ELF3, ELP4, ENPP3, EPAS1, EPHA2, ERAP1, ETF1, EXOSC9, EZH2, EZR, F2RL2, FBXL4, FCER2, FECH, FOXO1, FTO, G6PD, GADD45A, GALNT8, GNAI1, GNB5, GSK3B, GTF3C1, GTF3C5, HACD2, HARS1, HDAC2, HDAC4, HECW1, HMGA1, HNF4G, HNRNPDL, HNRNPH3, HNRNPK, HRH3, HSD17B2, HSP90AB1, HSPD1, HSPG2, HTR1F, HTR2A, IFI30, IGF1R, IGF2BP1, IL12B, IL15, IL1B, IL3RA, IL4R, IMPDH2, IRF6, ITGA3, JMJD1C, JUNB, KCND1, KCNJ8, KIF5A, KLK3, KLKB1, KRT14, LAMC2, LDHA, LHX2, LTA, MAP2K6, MAP3K1, MCRS1, MED24, MEF2A, MRPL24, MUCL1, MYC, MYH10, MYL4, NAT10, NDE1, NOX3, NPFF, NUP160, NXF1, OPCML, OXGR1, PBX1, PLCB3, PLXNA1, POLR1B, POLR3A, PPARGC1A, PRKAA1, PRKCA, PRKCB, PRODH, RBCK1, RGS9BP, RHOA, RNF2, SDC2, SEC61A1, SFRP2, SMAD3, SMURF2, SNW1, SUGP1, SULT1E1, SYTL1, TADA2B, TAF9B, TNFRSF9, TNFSF9, TP53, UBA52, UGT2B17, WWC1

Column: 13073_2019_626_MOESM2_ESM.xlsx-PCM-IL22
Genes (213): AK2, ANK2, AP1S1, AP2S1, ARAP1, ARAP3, ARHGAP10, ARHGAP12, ARHGAP32, ARHGAP35, ARHGEF1, ARHGEF17, ARHGEF18, ARHGEF2, ARSB, ARSL, ATF2, ATIC, ATP1B3, ATP2C2, ATP6V1E1, ATP6V1F, ATP6V1G1, B4GALT6, B4GAT1, BAX, BBS9, BDKRB1, BDNF, BECN1, BIRC2, BLM, BNIP3L, BTRC, BYSL, C3, C3AR1, CABLES1, CALML5, CAMK2B, CANT1, CARD11, CARM1, CASP1, CASP4, CCL2, CCND1, CCNH, CD33, CD44, CD47, CD8A, CDH1, CDK2, CDK9, CEACAM1, CEP152, CEP78, CERS6, CFL1, CH25H, CHGA, CHPF2, CLEC7A, COL13A1, COL17A1, COL1A1, COL1A2, COL3A1, COPB1, COPS2, COPS4, COPS8, CP, CRB3, CRNKL1, CSF2, CTNNA2, CTNNB1, CXCL6, CYLD, DCLRE1B, DCN, DGKI, DIMT1, DLX5, DNAJA1, DNM1, DOK1, DPYSL3, DUSP7, EBI3, EDEM2, EIF2S2, EIF3D, EIF3E, EIF3I, ENTPD8, EPCAM, EPRS1, ERAP2, ESRRA, ETF1, ETFDH, ETS1, EVPL, EXOSC1, EXOSC2, FANCC, FANCG, FAU, FCGR2B, FGF2, FKBP1B, FUT1, GAMT, GCG, GIP, GLS, GPAT3, GPC6, GSPT2, GTF3C5, HEBP1, HIPK2, HMGA1, HNRNPH1, HS3ST4, HSP90AB1, HSPA5, HSPG2, HYKK, IAPP, IARS1, IFIT2, IGF2, IGFBP2, IL15, IL15RA, IL18, IL2RG, IL6, IMP3, INO80, INSM1, IRF1, IRF4, IRS1, ITGA11, ITGA8, ITGB1, ITGB3BP, ITGB7, KDM4A, KDSR, KIFAP3, KRT6A, LAMB3, LDHB, LEFTY2, LIMK1, MAP2K7, MEF2C, MFAP5, MMAA, MMP13, MMP24, MRPS2, MTHFD1L, MTR, MYL6, MYOD1, NAE1, NDUFAB1, NEDD1, NF2, NKX2-2, NOP56, ORMDL3, PCOLCE2, PDGFRA, PFDN2, PGR, PHLPP1, PIKFYVE, PIP5K1A, PKP1, PLPP2, PLXNA4, POLE3, POLR3D, PSME4, PTPRC, PYCR1, RAB11FIP3, RNF2, RPE65, RPGRIP1L, SALL4, SLC35B2, STAG1, STAT3, STK3, TGFB3, THBS3, TNFSF11, TNS3, TPM4, TRA2B, TRAF3, TST, UBE2D1, UBE2N

Column: 13073_2019_626_MOESM2_ESM.xlsx-PCM-IL7
Genes (213): ALDH1B1, AP2S1, APOD, ARAP3, ARHGAP12, ARHGAP24, ARHGAP39, ARHGAP5, ARHGDIA, ARHGEF11, ARHGEF4, ARHGEF6, ARPC1B, ARSJ, ATF2, ATP1A1, ATP2B4, ATP5F1A, ATP6V0A4, ATP6V1F, ATP6V1H, B3GAT1, B3GNT8, B4GAT1, BAMBI, BCAN, BDNF, BICD1, BID, BMS1, BNIP3L, BPGM, CABLES1, CACNA1S, CAMK2G, CAPZA2, CARMIL1, CASK, CASP4, CASP8, CAV1, CCAR1, CCNG1, CD2AP, CD44, CD63, CD81, CD86, CDK6, CDS1, CEACAM1, CEACAM8, CEP57, CEP63, CFH, CFL2, CHDH, CHGB, CHRM2, CIAO2B, CISH, COL17A1, COL1A2, COL27A1, COL3A1, COL4A1, COL4A6, COL5A2, COPS3, CPT2, CRK, CSF2, CSH1, CTBP2, CTNNA2, CTNND1, CTSK, CUL3, CXCL8, DACT1, DDX20, DGKI, DKC1, DLG1, DNAJC7, DNER, DNM1, DR1, DYNC2H1, EDN3, EEA1, EFNB3, EIF3D, EIF3E, EIF3M, ELL2, EPHA1, ESD, ESRRG, EXOSC1, EXOSC2, EXOSC8, F2R, F3, FASLG, FAU, FBL, FGF21, FGFR1, FOXH1, FOXO1, FUT2, FZD3, GGPS1, GLI1, GNB4, GOT1, GRIA1, GRM3, HABP4, HDAC2, HNRNPK, HRC, HSP90AB1, HSPA12B, IARS1, IFNAR1, IGF2, IHH, IL15RA, IL18, IL1A, IL3RA, IL7R, INTS11, IRF1, IRF5, IRF6, ITGA7, ITGA9, ITGB3BP, ITGB6, JUP, KDM1B, KDM4D, KDM7A, KHDRBS1, KHSRP, KIF9, KLC1, KLF5, KLRD1, LAMA1, LAMC2, LETM1, LGALS9, MAGOH, MAPK11, MAPK12, MMP14, MOV10, MRPL20, MRPS31, MRRF, MYLK, MYOG, NDST1, NDUFAF1, NECTIN2, NEDD1, NKX2-5, NOS1, NOS2, NUCLEOLIN, ONECUT1, PARP1, PAX4, PDGFRB, PEX13, PFKFB3, PHB2, PIAS3, PLD4, POLR3F, PPARGC1B, PPAT, PPID, PPIP5K1, PRKG1, PSENEN, PTGS1, PTH, PTHLH, RAB7A, RAC1, RIPK1, RNGTT, SEMA6D, SGPL1, SLC12A1, SLC5A6, SMARCE1, SNCAIP, SOCS6, STAT4, SUMO1, TAF1A, TRIB3, TWIST2, UBE2D3, UTP20, WIF1, XDH

Column: 13073_2019_626_MOESM2_ESM.xlsx-PCM-IRF2
Genes (202): ALDH9A1, APOE, ARHGAP12, ARHGAP26, ARHGAP29, ARHGAP44, ARHGDIA, ARHGEF11, ARPC1B, ARSB, ATG7, ATP6V0A1, ATP6V0D2, ATP6V1H, B4GALT2, B4GALT6, B4GALT7, B4GAT1, BAMBI, BBS10, BCAN, BIN1, BLNK, BSG, C3, CALD1, CAMK4, CAPN1, CAPZB, CASP10, CASP4, CAST, CBL, CCAR1, CCL20, CCNE2, CCNH, CD99, CDC16, CDC42EP3, CDK2, CDK6, CEBPD, CENPX, CEP70, CFI, CFTR, CH25H, CHSY3, CLDN1, CNKSR1, COL13A1, COL27A1, COL2A1, COL3A1, COL4A2, COL6A1, COL8A1, COL9A3, CPSF2, CRADD, CRB3, CRK, CSK, CTNND1, CTTN, CWC22, CXCL8, DCUN1D2, DDX4, DDX49, DECR2, DNA2, DNAJA1, DNAJC8, DOCK2, DPYD, DPYSL2, DPYSL3, EBI3, EIF3E, EIF3G, EPHA7, ERBB3, EXOC2, EXOSC1, F10, FABP4, FAU, FBXL5, FBXO10, FBXW8, FCER1A, FGF2, FGFR1, FGR, FOS, FUT3, FYN, FZD3, GBP1, GNB4, GNG2, GNMT, GRIA1, GRIA2, GRPEL1, GRPEL2, GTF2F2, GTF3C4, GYS2, HDAC8, HEATR1, HIF1AN, HNRNPK, HNRNPM, HSPA4L, IDH1, IFITM2, IL18, IMP3, INO80, IRF6, ITGA3, ITGB1, ITGB7, ITK, JAG1, JUNB, KDM2B, KERA, KIF5A, KPNA4, KRT19, LAMC1, LEO1, LTA, LTBR, LY96, MAGOH, MAP3K7, MAPK8, MED31, MEN1, MMP2, MRPS31, MTA1, MYB, MYC, MYH9, NCKAP1L, NDUFB10, NECTIN3, NMB, NOTCH1, NPFF, NPW, NR1H4, OSMR, OXTR, PAK3, PARP2, PAX6, PCCB, PDE1C, PLA2G12A, PLEK, POLR1B, PPP1CC, PPP2R2A, PPP2R5A, PRKCA, PXN, RAB9B, RACK1, RARA, RCC2, RHOV, RIOK1, RORC, RPL18, SEMA4A, SGPP2, SHPRH, SLC38A2, SLN, SMPD1, SP1, SSRP1, SUMO1, TCF12, THRA, TLR7, TNKS2, TRIM25, TULP1, UHRF2, WARS1, WDR3, WIPI1, WNT4, WNT7B
